Gene lists read by software from the paper's tables and supplementary files (Rummagene). Names were converted to human gene symbols, whatever the organism studied; row order is not kept.

Genes (13): DSC3, SPARCL1, ANXA10, AOPEP, ASNS, ATP6V1C2, GNG2, IL17RD, CSAG1, TM4SF18, SLC1A3, DHRS2, PRKAA2
Column: 40246_2024_635_MOESM2_ESM.xlsx-Supplementary_Table_2-Supplementary_Table_S2

Paper: PMC11184737
